Paper: PMC7772955
Gene lists read by software from the paper's tables and supplementary files (Rummagene). Names were converted to human gene symbols, whatever the organism studied; row order is not kept.

Column: medscimonit-26-e928185.nxml--IRDEGs_of_signature
Caption: The final IRDEG signature contained 9 secondary candidate IRDEGs for LSCC. As shown in **Table 2**  Immune-related differentially expressed genes (IRDEGs) included in the signatureHRBTCFGF19GASTIGHV3–7IL13RA2RBP1RORCTUBB3UCN
Genes (9): TUBB3, BTC, IL13RA2, RBP1, RORC, HR, FGF19, UCN, GAST
